Paper: PMC7092858
Source: Rummagene, which extracts columns of genes from supplementary tables. Genes are given as human symbols even where the study used another organism, and not in the table's order.

Column: main.nxml--Abbreviation
Caption: clones were identified. Their sequences has been analyzed and the results were shown in **Table 1**  Potential host cell interaction proteins of SARS nsp16RPSAGNB2COX2ETDB1STAB1ARSL2VHLUBASH3BAHSA1INCA1IRF3MP1PRMT1POLR2G
Genes (11): AHSA1, GNB2, INCA1, IRF3, MT-CO2, POLR2G, PRMT1, RPSA, STAB1, UBASH3B, VHL
